Source: Rummagene, which extracts columns of genes from supplementary tables. Genes are given as human symbols even where the study used another organism, and not in the table's order.

Genes (6): BAX, BCL2, CYP11A1, FSHR, LHCGR, SMAD4
Column: 12958_2024_Article_1189.nxml-Table_2-Gene

Genes (346): ABCA1, ABHD10, ABL2, ACKR4, ACSM2A, ACSM2B, ACTN1, ADAM22, ADAM28, ADM, AFF1, AFF2, AFG2A, AGO1, AGO3, AMER2, ANTXR2, ARHGAP26, ARHGAP9, ARIH1, ARK2C, ARL5B, ARMC3, ARRB2, ARRDC3, ASPH, ATP1B4, ATP2B4, ATP8A2, ATP8B2, ATXN3, BAHD1, BCL2L2-PABPN1, BGLAP, BNC2, BRCC3, BRWD1, BTN2A1, BTN2A2, C5orf63, CACNA1E, CACNG2, CACUL1, CADM2, CAMK1D, CAPZA2, CCDC90B, CDC42EP3, CDCP1, CDK14, CEBPD, CELSR2, CHD3, CIT, CLCN3, CNGA1, COIL, CRACDL, CREBBP, CREG1, CSNK1G1, CSRNP3, CTSS, CUL2, CXCR2, CXXC4, CYLD, CYP2J2, DIO2, DLG3, DMD, DNMT3A, DSC3, DSTYK, EBF1, EEF1A2, EEIG2, EFNB1, EFR3B, EHD1, ELAVL4, EPB41L4B, ERBB3, ERICH1, EXOC8, F3, FAM120AOS, FAM120C, FAM124B, FAM227A, FAT3, FBN2, FBXO40, FBXO45, FCRL5, FEM1B, FGF18, FGF5, FN1, FN3KRP, FOXJ2, FUT9, FZD1, FZD7, GABARAP, GAGE1, GJC1, GOLGA1, GPATCH4, GRAMD1B, GRAP2, GRIA1, GRIP1, GSK3A, GUCY1A2, HAND2, HECW2, HEG1, HIF1AN, HMGXB4, HNRNPU, HPGD, HS3ST1, HSPA12A, ICAM4, IGF2BP2, IL6ST, IL7R, ILDR2, ILRUN, INSIG2, IPO11, IPO9, IQCH, JPH2, KALRN, KAT6A, KCMF1, KCNB1, KIF5B, KLHDC10, KLHDC7A, KNSTRN, KPNA1, KRTAP1-3, L1TD1, LPGAT1, LRCH1, LRP6, LRRC32, LRRC39, LYPD6, LYST, MACF1, MAGI1, MAPRE1, MBNL1, MED28, MEF2C, MEGF11, MIA3, MIB1, MIER3, MITF, MMP16, MRPL19, MRPS14, MTCL3, MTMR12, MTMR4, MTTP, MYBBP1A, MYCBP, MYCBP2, MYO5A, N4BP2, N4BP2L2, NAA40, NABP1, NAIF1, NAIP, NEK9, NFIB, NIPAL1, NIT1, NMUR1, NPHP1, NPTX1, NR1D2, NRG3, NRGN, NRXN2, NRXN3, NTRK2, NUDT16, NUFIP2, NUMB, PA2G4, PABIR2, PABPN1, PARD3B, PARP16, PATE4, PBX1, PDGFC, PDYN, PEG10, PHACTR2, PHF20L1, PKIA, PLXNA2, PLXNA4, PMEPA1, PMF1-BGLAP, PPHLN1, PPM1M, PPP1R11, PPP1R8, PRKCB, PRLHR, PRMT5, PSD3, PTGFRN, PTPN21, PTPN3, QRSL1, QTMAN, RAB20, RAET1E, RBFOX2, RBM41, RCBTB1, RCOR3, RFTN2, RIMS1, RINT1, RMDN2, RNF213, RNGTT, ROBO2, ROCK1, ROR1, RSAD2, RUVBL1, SAMD12, SCIN, SCN1A, SCO1, SDC3, SDE2, SEC22A, SEC23IP, SEMA6D, SETD6, SETX, SGMS2, SH3D19, SH3KBP1, SLC17A4, SLC22A23, SLC22A5, SLC25A33, SLC30A1, SLC38A5, SLC39A8, SLC41A1, SLC4A8, SLCO6A1, SLFN13, SLIT3, SMAD4, SMC1A, SMG7, SNX27, SP1, SPAG1, SPAST, SPDYE1, SPIC, SPN, SPRY3, SRC, SRSF6, ST8SIA3, STAG2, STK38, STK38L, STRIP2, SUCO, SYAP1, SYNPO2, SYNRG, TBC1D16, TFAP2B, TGFBR1, THSD7A, THUMPD1, TMEM237, TNFSF4, TNPO1, TOB2, TOM1L2, TOR1A, TRDMT1, TRIM10, TRMT1L, TSLP, TYW1, UBN2, USP14, USP7, USP8, VEGFA, VGLL3, VPS37A, WDR46, WRN, XKR6, XPO4, XPR1, YPEL2, YTHDF2, ZBTB34, ZBTB44, ZDHHC21, ZFP91, ZG16, ZIC1, ZMYM5, ZMYND8, ZNF18, ZNF182, ZNF185, ZNF254, ZNF268, ZNF468, ZNF470, ZNF502, ZNF507, ZNF521, ZNF559, ZNF618, ZNF678, ZNF704, ZNF772, ZNF860
Column: 12958_2024_1189_MOESM1_ESM.xlsx-Sheet1-SAMD4A

Paper: PMC10832098
